Paper: PMC10258006
Source: Rummagene, which extracts columns of genes from supplementary tables. Genes are given as human symbols even where the study used another organism, and not in the table's order.

Column: aging-15-204738.pdf-4-Unnamed_2
Genes (30): APOH, APOL2, ATP2A3, ATP6V0D1, BAIAP2, BCHE, CD226, FCER1G, FGL1, FHL1, GP5, GP9, GSTO1, HLA-A, HPCAL1, HSPA4, ITGA5, NAPA, ORM1, P2RX1, PDE5A, PLTP, RAB27B, SAR1B, SFN, SLC2A3, STK10, VPS4A, VTA1, YWHAZ

Column: aging-15-204738.pdf-54-ITGA2
Genes (49): ARHGAP45, CAVIN2, DIAPH1, F11R, F2RL3, GP1BA, GP1BB, INF2, IQGAP1, ITGA2B, ITGA6, ITGB1, JAM3, LAMP1, LBP, LHFPL2, LRPPRC, LY6G6F, MAPK1, MAPRE2, MYH9, MYLK, NCKAP1, NUCB1, OSTF1, PADI2, PDCD10, PDCD6, PDLIM1, PGAM1, PIP4K2B, PKP1, PLEK, PLXDC2, PRKCB, PSMD11, PTPRA, RASA3, RASGRP2, RHOF, SELP, SIGLEC16, SLC16A3, SPARC, SPTLC3, SRI, STXBP2, TCP1, UTP23

Column: aging-15-204738.pdf-59-DEF6
Genes (41): CFP, DDI2, DDX52, ECM1, EFNB1, EPB41, EPB42, EZR, FABP4, FABP5, FBN1, FCN3, FGFBP2, GGACT, GPLD1, HBD, HBG1, HLA-A, HLA-DPA1, HMCN1, HNRNPCL4, ICAM3, IGFALS, ILF3, LGALSL, LRRC59, LTF, LYZ, MARCKSL1, MPO, MUC2, MUC5B, MUC6, NOP56, PCBP2, PF4V1, PLSCR3, POSTN, PSMA4, PSMB4, SELL

Column: aging-15-204738-s001.pdf-7-EPB42
Caption: were presented in Table 3 and the other 101 up-regulated proteins were shown in **Supplementary Table 1**
Genes (41): CFP, DDI2, DDX52, ECM1, EPB41, EZR, FABP4, FABP5, FBN1, FCN3, FGFBP2, GGACT, GPLD1, HBD, HBG1, HLA-A, HLA-DPA1, HMCN1, HNRNPCL4, ICAM3, IGFALS, ILF3, LGALSL, LRRC59, LTF, LYZ, MARCKSL1, MPO, MUC2, MUC5B, MUC6, NOP56, PCBP2, PF4V1, PLSCR3, POF1B, POSTN, PSMA4, PSMB4, S100A7, SELL
